Paper: PMC3696959
Gene lists read by software from the paper's tables and supplementary files (Rummagene). Names were converted to human gene symbols, whatever the organism studied; row order is not kept.

Column: v1.xml-Table_1-Unnamed_2; v1.xml-Table_2-Unnamed_1
Genes (20): ACHE, B3GNT7, CCDC141, CD46, CHRM2, CPNE8, FADS1, FLRT2, FNDC3B, GJA1, GNB4, GNG11, HCN4, KIAA1755, MYH6, NKX2-5, RFX4, SLC35F1, SYT10, TFPI
